Paper: PMC7840729
Gene lists read by software from the paper's tables and supplementary files (Rummagene). Names were converted to human gene symbols, whatever the organism studied; row order is not kept.

Column: 41598_2021_81952_MOESM5_ESM.xlsx-green_Module_genes_Survival_Ana-Unnamed_1; 41598_2021_81952_MOESM5_ESM.xlsx-green_Module_genes_Survival_Ana-Unnamed_2
Caption: were significant in green and red modules, respectively (P value ≤ 0.01) (Supplementary Table **S2**)  Supplementary Information 5
Genes (171): ACAP1, ADA2, ADGRG5, ANKRD22, ANO9, APOBEC3H, APOL3, ARAP2, ARHGAP45, ARRDC5, BCL2L14, BTLA, C11orf21, C16orf54, CARD11, CARMIL2, CCDC88B, CCL4, CCL5, CCR2, CCR4, CCR5, CCR8, CD2, CD200R1, CD247, CD27, CD3D, CD3E, CD3G, CD40LG, CD48, CD5, CD52, CD6, CD69, CD7, CD8A, CD8B, CD96, CIITA, CLEC9A, CLNK, CRTAM, CST7, CTLA4, CTSW, CXCL10, CXCL11, CXCL9, CXCR3, CXCR6, CXorf65, CYTIP, DAPP1, DENND2D, DOCK2, EBI3, EOMES, FASLG, FCRL3, FCRL6, FOXP3, GBP4, GBP5, GFI1, GIMAP2, GIMAP5, GIMAP7, GPR141, GPR171, GPR174, GRAP2, GZMA, GZMH, GZMK, GZMM, HLA-E, HSH2D, ICAM3, ICOS, IFNG, IKZF1, IKZF3, IL12RB1, IL16, IL18RAP, IL21R, IL2RB, IL2RG, IRF1, ITGAL, ITGB7, ITK, KLRB1, KLRK1, LAMP3, LAP3, LAX1, LCK, LILRA4, LTA, LTB, LY9, LYZ, MAP4K1, MMP25, MS4A1, NCR3, NFATC2, NFE2L3, NKG7, NLRC3, P2RY10, P2RY12, PARP15, PDCD1, PIK3CG, PLCH2, PRF1, PSD4, PSMB10, PTPN22, PTPN7, PTPRC, PYHIN1, RASGRP1, RASSF5, RHOH, S1PR4, SCML4, SELL, SEMA4D, SH2D1A, SIRPG, SIT1, SKAP1, SLA2, SLAMF1, SLAMF6, SLAMF7, SLFN12L, SP140, SPN, STAT4, SYTL1, TAGAP, TBC1D10C, TBX21, THEMIS, TIFAB, TIGIT, TLR10, TMC8, TMPRSS13, TNFSF14, TRAF3IP3, TRAT1, TREML2, UBASH3A, UBD, VNN2, WDFY4, XCL1, XCL2, ZAP70, ZBED2, ZBP1, ZNF683, ZNF80, ZNF831

Column: 41598_2021_81952_MOESM5_ESM.xlsx-Hubs_and_Survival_Intersection-Unnamed_3; 41598_2021_81952_MOESM5_ESM.xlsx-Hubs_and_Survival_Intersection-Unnamed_4
Caption: were significant in green and red modules, respectively (P value ≤ 0.01) (Supplementary Table **S2**)  Supplementary Information 5
Genes (19): CARMIL2, CD2, CD247, CD3D, CD3E, CD3G, CD52, CD8A, CD96, CXCR3, IL2RG, ITGAL, LCK, PYHIN1, SH2D1A, SLA2, SLAMF6, UBASH3A, ZAP70

Column: 41598_2021_81952_MOESM5_ESM.xlsx-REACTOME_PATHWAY-Unnamed_0
Caption: were significant in green and red modules, respectively (P value ≤ 0.01) (Supplementary Table **S2**)  Supplementary Information 5
Genes (42): ADA2, BTLA, CCL5, CCR2, CCR8, CD2, CD247, CD27, CD3D, CD3E, CD48, CD8A, CD96, CTSW, CXCR3, CXCR6, GRAP2, GZMH, ICAM3, ID1, IL18RAP, IL2RB, IL2RG, IRF1, ITGAL, ITK, KLRB1, LCK, LTB, NCR3, NLRC3, P2RY10, S1PR4, SH2D1A, SIRPG, SLAMF6, SLAMF7, TNFSF14, TRAT1, XCL1, XCL2, ZAP70

Column: 41598_2021_81952_MOESM6_ESM.xlsx-red_Module_genes_Survival_Analy-Unnamed_1; 41598_2021_81952_MOESM6_ESM.xlsx-red_Module_genes_Survival_Analy-Unnamed_2
Caption: were plotted through Kaplan–Meier. Plots for green and red modules were illustrated (Supplementary Figure **S3**)  Supplementary Information 6
Genes (99): ADAM12, ADAMTS14, ADAMTS2, ALDH18A1, ANPEP, ARL4C, ARPC1B, B3GALT6, BID, BLOC1S2, CARNMT1, CD248, CDH11, CDK6, CEMIP2, CHSY1, CKAP4, CMTM7, COL1A1, COL1A2, COL3A1, COL5A1, COL5A3, CPXM1, DCBLD1, DCN, DPY19L3, ENTPD7, FAM171A2, FAM20A, FAM3C, FJX1, FKBP11, FNDC4, FSCN1, GALNT1, GCNT1, GOLM1, GPR85, GPX8, HOXA1, KDELR3, LFNG, LIMK1, LOXL2, LRRC59, LRRC8D, LSP1, MARCKS, MDFI, MEX3A, MMP2, MPDU1, MXRA5, MYO1B, NDST1, NECAP2, NRAS, OAF, ODF2L, OSTC, OSTF1, PAPSS2, PDIA4, PGD, PGM3, PHLDA1, PLAUR, PPIB, PYCR1, RIN1, RNF149, RUNX1, RUNX2, SEC61A1, SEMA7A, SERPINH1, SH3BGRL3, SLC31A1, SLC35B1, SOX9, SPARC, SPRING1, SRM, SRPRB, SRPX2, TANC2, TMSB10, TNFAIP6, TNFRSF12A, TNS3, TPM3, TREM2, TTYH3, TUBB3, ULBP2, UNC5B, USP46, YIF1B

Column: 41598_2021_81952_MOESM6_ESM.xlsx-Hubs_and_Survival_Intersection-Unnamed_3; 41598_2021_81952_MOESM6_ESM.xlsx-Hubs_and_Survival_Intersection-Unnamed_4; 41598_2021_Article_81952.nxml--Unnamed_5
Caption: were plotted through Kaplan–Meier. Plots for green and red modules were illustrated (Supplementary Figure **S3**)  Supplementary Information 6
Genes (16): CDH11, COL1A1, COL5A1, DCBLD1, FSCN1, GOLM1, HOXA1, LRRC8D, PGD, PYCR1, SEC61A1, SRPX2, TPM3, TTYH3, TUBB3, ULBP2

Column: 41598_2021_Article_81952.nxml--Green_module
Caption: We ranked and picked the top **2**  Hub genes in green and red modules. P.Cox rank and HR rank are the order of genes; based on P value and hazard ratio resulted from univariate Cox regression in the modulesGenesFSCN1PGDTPM3PYCR1TUBB3COL1A1TTYH3ULBP2SEC61A1DCBLD1COL5A1GOLM1CDH11LRRC8DHOXA1SRPX2
Genes (19): CARMIL2, CD2, CD247, CD3D, CD3E, CD3G, CD5, CD8A, CD96, CXCR3, IL2RG, ITGAL, LCK, PYHIN1, SH2D1A, SLA2, SLAMF6, UBASH3A, ZAP70
